Paper: PMC11753163
Gene lists read by software from the paper's tables and supplementary files (Rummagene). Names were converted to human gene symbols, whatever the organism studied; row order is not kept.

Column: 12014_2025_Article_9526.nxml-Table_2-Gene
Genes (5): FANCA HRAS JAK2 MAP2K1 PIK3CA

Column: 12014_2025_Article_9526.nxml-Table_2-Protein
Genes (18): ANXA6 COPE CPPED1 EEF1D EIF3L FLNC ITGA11 LRP1 NEB NIPSNAP2 PHB1 PPP1CC RANGAP1 SAMM50 SFXN3 SSR3 TPM3 TWF1

Column: 12014_2025_9526_MOESM2_ESM.xlsx-工作表1-Gene
Genes (20): AKT1 ATM BRCA1 BRCA2 EGFR FANCA FGFR3 FLT3 HRAS JAK2 MAP2K1 MAP2K2 MET NOTCH1 PIK3CA PTEN RET SMAD4 SMO TP53
